Paper: PMC12231541
Gene lists read by software from the paper's tables and supplementary files (Rummagene). Names were converted to human gene symbols, whatever the organism studied; row order is not kept.

Column: dlaf117_supplementary_data.docx-0-Farm_ID
Genes (11): KRT17, KRT14, KRT19, KRT15, KRT16, KRT26, KRT25, KRT23, KRT24, KRT18, KRT20
